Gene lists read by software from the paper's tables and supplementary files (Rummagene). Names were converted to human gene symbols, whatever the organism studied; row order is not kept.

Genes (54): PNOC BHLHA15 CCL19 TNFRSF13C BLK CXCL13 CD79B CD79A SGPP2 ESR2 ZFHX4 MZB1 CLCF1 IGF1 FGA DLG2 POU2AF1 TRPV3 FCRL2 CXCL14 CA13 COL14A1 JCHAIN LRG1 DERL3 TNFRSF17 TLR10 CD19 CILP2 SUSD5 IGLL5 NIBAN3 NRK LTF FCRL1 FDCSP PLA2G4E CRISPLD1 AMY1C SSTR2 NGFR CR2 THBS4 BAG3 ADM2 MS4A1 CNR2 FCRLA TNFRSF13B RRAD FCER2 PAX5 RALGPS2 AMY1A
Column: id3c00416_si_003.xlsx-Co-up-regulated-ID

Paper: PMC10715245
